Paper: PMC12868051
Source: Rummagene, which extracts columns of genes from supplementary tables. Genes are given as human symbols even where the study used another organism, and not in the table's order.

Column: 10460_2026_Article_10849.nxml-Table_3-Agreement
Genes (10): ADCY4, ADCY7, ADCY3, ADCY1, TRIM44, ADCY8, ADCY2, ADCY6, ADCY5, PAX6
